Source: Rummagene, which extracts columns of genes from supplementary tables. Genes are given as human symbols even where the study used another organism, and not in the table's order.

Genes (9): DIO2, C6, C7, C4A, C5, PLEKHM1, C3, MAB21L3, C2
Column: v1.xml-Table_5-Unnamed_0

Paper: PMC3747837
